Paper: PMC9815659
Source: Rummagene, which extracts columns of genes from supplementary tables. Genes are given as human symbols even where the study used another organism, and not in the table's order.

Column: ppat.1011020.s022.xlsx-Sheet1-C_T_Gene_names
Caption: **S7 Data**  Clusters of A549 proteins that changed expression between groups.(XLSX)  Click here for additional data file
Genes (299): CD44 AK3 BRI3BP NAP1L1 LAMTOR3 SEC61B NDUFB10 MBOAT7 VDAC1 HNRNPF KTN1 AKR1C2 COX5B TIMM17A AIFM1 PIGBOS1 AKR1C3 PABPC1 PYCR2 HNRNPA2B1 CYC1 RPL7L1 COX6B1 PPP1CC MLEC TIMM9 SSBP1 RNPS1 PFN1 ERP44 RPS25 LYAR HIBADH RPS14 GRAMD1B RAB8B SSR4 CHCHD6 PRKCA ACAT1 LGALS1 SURF4 LMAN1 WDR12 RAB7A TM9SF3 DDX47 FASTKD3 STIP1 SEC62 HNRNPC PSMC3 NDUFS8 YWHAB PGAM5 ME1 PGLS DYNC1H1 RNF6 MRPL11 RPL10 PRR14L AKR1B10 RALY SDHA RAP1B CAPN1 HSP90AB1 FIS1 CYP1B1 ITPR3 NUCLEOLIN ERBIN CPT1A CPNE1 H4C1 PRPF8 SEH1L GFPT2 HNRNPA3 NDUFB9 RPS7 ALDOA HDLBP UTP20 PRKCSH APEX1 COX4I1 PUM3 TAF15 NUP98 CCT7 TMPO GNB1 SUPT16H MSN LDHB EMC1 RPS17 TM9SF2 OCIAD2 THOC2 SLC25A5 SF3B2 NUP155 PYCR1 HNRNPUL1 EEF1G EIF4A3 LEMD2 HNRNPR BASP1 CCT3 ACSL3 PPIA SNRPA1 PCBP2 RBM14 MRPL45 NME3 NDUFA10 NDUFS6 CD9 COPE ATP1B1 SPPL2A NPM1 PRPF40A NUP93 TXNDC5 MALSU1 CBX5 ILF2 SRSF3 TMEM70 CCDC47 DKK1 MPV17 COX7C SNRPD3 GTPBP10 EIF6 G6PD ALDH1A1 CAMK2D NME4 FARSA PA2G4 GALNT7 SLC61A1 SLC66A3 TUBB SSB PDIA3 IQGAP1 PRPF19 WDR43 MRPL38 PCYOX1 ACTR3 IPO5 GNB2 DIMT1 IKBIP GPD2 CYB5A SEC11A RPL9 LMNB1 PKM MRPL54 ERGIC2 DHRS7 GNL3 HNRNPA0 DDX3X SNRPD1 NCBP1 ITGB1 ALYREF EMC2 SYNCRIP HIBCH XRCC6 PPOX NDUFA7 CAT TXN SYNE2 MRPL44 NUP85 PDHB SLC6A6 PABPC4 AAAS NQO1 SRPRB ARL6IP1 MRM1 ACADVL SNRPE RER1 SLC23A2 MATR3 LACTB2 H2AC1 RANBP2 PPP2R1A HNRNPM BUD31 GALNT2 ATP2B1 DHX9 SSRP1 MACF1 BCAT2 ACO2 MRPL3 FASN FTSJ3 TPI1 AGPAT5 PDCD11 LDAH NUP133 MYL6 HMGA2 GSTK1 FLNB ERH ELAVL1 CLTC HSD17B10 CBX3 TOP2B NDUFS1 PNN XRCC5 NDUFA12 ILF3 HNRNPUL2 PREB ARPC2 SRC SRPRA LAMA5 PTBP1 EGFR CAPZB MISP KHDRBS1 CLU CEBPZ PTGS2 ATP5PD ARMCX3 ENO1 SPTAN1 TPR FADS2 NUP160 UGDH COMT IMMT MRPL40 TXNRD1 HSPA2 RPS24 LDHA TMED4 RBM39 ATP5MK TLN1 DDX5 PDIA4 PCBD1 EZR PLEC NDUFS5 ITGB5 DDX39B NUCB1 RPS13 RPS3A HNRNPDL NDUFB8 DHCR7 SF3B1 NCEH1 TKT HNRNPL SAFB RPS15A TMEM14C FDXR DAZAP1 AHCTF1 UQCRC1 SULT1C3
